Source: Rummagene, which extracts columns of genes from supplementary tables. Genes are given as human symbols even where the study used another organism, and not in the table's order.

Genes (6): IL2, IL18, CXCL8, IL6, TNF, IL10
Column: fmed-12-1502189.nxml-Table_3-Gene_symbol

Paper: PMC11955678
